Paper: PMC7284323
Gene lists read by software from the paper's tables and supplementary files (Rummagene). Names were converted to human gene symbols, whatever the organism studied; row order is not kept.

Column: bsr-40-bsr20194076.nxml--Markers
Caption: Recent studies have identified multiple cell surface makers for ASC identification (**Table 1**)  Cell surface markers of ASCsCD24CD29CD34CD44CD73CD90Decoringp38NG2PDGFRαPDGFRβSca1VCAM1CD31CD45CD105CD117Mac1Ter119
Genes (11): VCAM1 THY1 CD24 PECAM1 CD34 CSPG4 ITGB1 NT5E KIT PTPRC CD44
